Paper: PMC3747266
Source: Rummagene, which extracts columns of genes from supplementary tables. Genes are given as human symbols even where the study used another organism, and not in the table's order.

Column: pone.0070940.s001.xlsx-Table_S1-Table_S1_Validation_of_mRNA_targets_using_the_Oncomine_Database
Caption: TM4SF1, and UCHLI. A list of these genes is provided in Table S1 in **File S1**  This file contains supplementary Tables S1, S2, S3 and S4. Table S1: Validation of mRNA targets using the Oncomine Database. Table S2: Summary of over-enriched gene ontologies in MPM Table S3: Correlations between the top differentially expressed lncRNA and mRNAs Table S4: Over-enriched gene ontologies for co-expressed mRNA-lncRNA targets.(XLSX)  Click here for additional data file
Genes (26): SH3BP5 DNAJC10 ANXA4 NPAS2 E2F1 TACC1 LRRFIP1 BCAT1 GALNT7 HEBP1 TRIM2 ITGA3 MET MATR3 IFI16 CEP250 COMMD8 AHNAK2 RBMS1 PLK2 ITGB8 SLC11A2 UCHL1 DNAAF5 EEIG1 TM4SF1

Column: pone.0070940.s001.xlsx-Table_S3-Unnamed_1
Genes (195): CDIP1 DCXR NRSN2 CASP4 BCAT1 CDKN3 CFLAR PTMS RNASEH2C PWWP2B NECAB3 CDH24 AP1G2 COL27A1 WASF3 VPS13C SLC12A4 TAF4 MYO10 DNAAF5 ARHGEF28 GSTM3 TK1 MZF1 ANXA1 LETM1 SLC11A2 SRGAP1 ZFAND1 CALD1 GALT PLCG1 DCTN3 CAPN2 RTEL1 PLPP2 TOP3A SEC16B SNX21 ITGA3 UBE2E2 NOP14 YARS1 CKAP2 GGT7 H2AZ2 USP11 PCED1A LLGL1 ADA PALLD CPNE1 WNT5A TACC1 AHNAK2 ACSM2A AARSD1 POLR1B MYBL2 BNC2 VPS16 SLC20A1 APOBEC3B CLIP4 DUOXA1 RAD51D SCML1 THSD4 SLC2A1 HELZ2 MYOF ARHGEF2 PPM1M ACOT2 DNAJB2 FMNL1 ALCAM E2F1 PFKL ZFP36L1 LPAR1 ANKRD10 ITGB8 EEIG1 EFCAB11 ANO2 HEXB DONSON C1QTNF1 AK1 FERMT2 DENND5B SEZ6L2 TEDC1 SH3BP5 PLAUR ERAP1 SLC2A4RG MATR3 GIT1 PDLIM7 SLC75A1 HS6ST1 NUDT14 RBMS1 INF2 GAK DYNLRB1 GYPC RHOF PPME1 TTLL12 SERPINE2 CDKN2A TM4SF1 MRRF SNRPB F2R BMAL2 ERG RNF149 RPL23 RALGAPB UCHL1 GPRC5B MFGE8 LDLRAD4 MAP3K14 GSDME ARHGDIG MS4A6A GALNT7 STMN1 ZBTB18 TP73 CSE1L COMMD8 CTNNBL1 ASPH PHLDA1 BCL7C LGMN SLC44A1 GARNL3 EGFR LRRFIP1 SHMT1 CDC25B SELENOM PLK2 S100A16 NUFIP2 MAD2L2 BAIAP2 FRMD4A TOM1L1 MET TCEA2 DNAJC10 SAV1 OCIAD2 CPNE8 HSD17B1 GNPDA1 CERCAM IGF2BP3 KCNK16 ANXA4 VAPB SQSTM1 PIDD1 IFI16 RANGRF TMEM263 IFT52 CEP250 DSN1 CD44 ACTN1 SPECC1L DENND3 MYL6 NPAS2 RTN4 NLN DST IFRD1 CYBA SEC23A HEBP1 GAS6 KCNMA1 CDKN2C NCOR1 RALY
